Paper: PMC10894237 (part 22 of 23)
Gene lists read by software from the paper's tables and supplementary files (Rummagene). Names were converted to human gene symbols, whatever the organism studied; row order is not kept.

Column: 41467_2024_45902_MOESM10_ESM.xlsx-Tab3_GSEA_GMT_Gene_Set-Unnamed_845
Genes (13): RALA, NDC80, TEX28, DPYSL5, PDGFRA, UQCR11, ANKRD37, POGK, NR1I2, CITED1, CLCN4, CLDN1, LSM10

Column: 41467_2024_45902_MOESM10_ESM.xlsx-Tab3_GSEA_GMT_Gene_Set-Unnamed_846
Genes (13): COPS6, UBXN2A, IL1RAP, NDUFA9, GRTP1, POLA1, SPATA32, ADAM12, CDC5L, LSM11, CA10, GPR50, HP1BP3

Column: 41467_2024_45902_MOESM10_ESM.xlsx-Tab3_GSEA_GMT_Gene_Set-Unnamed_847
Genes (13): GRN, PYCR3, MAGI2, TMC8, HGS, TFAP2D, MB21D2, NCKAP1, POLA2, LSM12, NDUFAB1, PARM1, ADAMDEC1

Column: 41467_2024_45902_MOESM10_ESM.xlsx-Tab3_GSEA_GMT_Gene_Set-Unnamed_848
Genes (13): HOXD9, LSM2, CAMK1, NDUFB4, PTAR1, MAP3K1, ACD, POLD3, NSMF, HOXA6, OPA1, BAG4, TFDP3

Column: 41467_2024_45902_MOESM10_ESM.xlsx-Tab3_GSEA_GMT_Gene_Set-Unnamed_849
Genes (13): CYP27B1, HES1, TGIF2LX, POLE2, CALCB, NDUFV2, OS9, ZC3HAV1L, PLPPR1, RNF167, LSM3, MAP4K4, KLHL4

Column: 41467_2024_45902_MOESM10_ESM.xlsx-Tab3_GSEA_GMT_Gene_Set-Unnamed_850
Genes (13): PHF10, EPHA5, TARBP2, ATPSCKMT, SECTM1, NAA38, TGIF2LY, NEDD1, LSM4, TMEM44, SCTR, POLE3, CTHRC1

Column: 41467_2024_45902_MOESM10_ESM.xlsx-Tab3_GSEA_GMT_Gene_Set-Unnamed_851
Genes (13): NEDD8, RTP4, RPL36, CAPN3, GEN1, DNAJB6, LMX1B, TGM6, NR2C2, FAM43A, WNT10B, POLQ, LSM5

Column: 41467_2024_45902_MOESM10_ESM.xlsx-Tab3_GSEA_GMT_Gene_Set-Unnamed_852
Genes (13): SOD3, XKR8, ADAM33, NANOS1, TKTL2, POLR2D, PGM1, RASSF5, LSM6, DCAF15, XXYLT1, TXLNA, NELFA

Column: 41467_2024_45902_MOESM10_ESM.xlsx-Tab3_GSEA_GMT_Gene_Set-Unnamed_853
Genes (13): PRC1, NELFB, LRCH3, POLR1G, EXT2, TLX1, POLR2K, LSM7, TSPAN7, CDX4, HSF2BP, HOXC8, RARA

Column: 41467_2024_45902_MOESM10_ESM.xlsx-Tab3_GSEA_GMT_Gene_Set-Unnamed_854
Genes (13): TMEM132D, POLR3C, ASIC1, NELFE, MYO9B, KLHL28, LMLN, KRT10, TMSB15B, SPG7, UPF3A, HNRNPA0, LSM8

Column: 41467_2024_45902_MOESM10_ESM.xlsx-Tab3_GSEA_GMT_Gene_Set-Unnamed_855
Genes (13): POLR3F, CCS, LST1, CRYZ, ZNG1A, TLR2, TRABD, NFIC, PPM1A, TMEM174, NOP14, NFAT5, CD34

Column: 41467_2024_45902_MOESM10_ESM.xlsx-Tab3_GSEA_GMT_Gene_Set-Unnamed_856
Genes (13): TP53I3, SNRPD3, LTB4R2, SKP1, HIC1, CFAP119, POP1, NFS1, TMEM207, HTT, TBX2, RMDN2, CLN5

Column: 41467_2024_45902_MOESM10_ESM.xlsx-Tab3_GSEA_GMT_Gene_Set-Unnamed_857
Genes (13): RGS12, PHF21B, POU3F2, LTBP3, CALCA, AGAP1, GTPBP1, NFYA, TMEM209, HOXC12, B4GALT3, CCDC3, TMEM225

Column: 41467_2024_45902_MOESM10_ESM.xlsx-Tab3_GSEA_GMT_Gene_Set-Unnamed_858
Genes (13): PPA1, ABCA8, BEND7, LTV1, BRCA2, TRIM51, PPP1CA, NFYB, CA12, ABCG4, TMIGD1, ADRA2C, PAN2

Column: 41467_2024_45902_MOESM10_ESM.xlsx-Tab3_GSEA_GMT_Gene_Set-Unnamed_859
Genes (13): PPA2, ADM, LUC7L3, PLEKHA3, SLC24A4, NPRL2, TMPRSS11A, LTAP1, ZBBX, TSC22D3, NFYC, ZFTRAF1, STK32B

Column: 41467_2024_45902_MOESM10_ESM.xlsx-Tab3_GSEA_GMT_Gene_Set-Unnamed_860
Genes (13): ID2, CPEB2, LURAP1, PPAT, ACP7, TRHDE, ODC1, RBM20, TMPRSS11B, CPE, NGDN, FGF3, BACH2

Column: 41467_2024_45902_MOESM10_ESM.xlsx-Tab3_GSEA_GMT_Gene_Set-Unnamed_861
Genes (12): SELENOW, PPFIA1, ASPSCR1, COXFA4L3, LYRM4, SOX5, ZBED11, TMPRSS11F, REEP4, FAM89A, NGRN, RNPEP

Column: 41467_2024_45902_MOESM10_ESM.xlsx-Tab3_GSEA_GMT_Gene_Set-Unnamed_862
Genes (13): GABBR2, GPR101, NHLRC2, BBOX1, DPY19L3, TMPRSS12, MAD2L1, TBCB, DNAAF3, UBL3, PPID, TMA16, TAPT1

Column: 41467_2024_45902_MOESM10_ESM.xlsx-Tab3_GSEA_GMT_Gene_Set-Unnamed_863
Genes (13): GAD2, RPS6KC1, MRPL23, SNX7, MAD2L2, TAF15, NHP2, LDB2, SDF2L1, UMODL1, TMPRSS15, PPIF, PCYOX1L

Column: 41467_2024_45902_MOESM10_ESM.xlsx-Tab3_GSEA_GMT_Gene_Set-Unnamed_864
Genes (13): DIS3L2, TNR, HERC6, SNU13, NFIX, PSMG3, RBSN, MAGOH, MANSC1, SLC27A2, LRR1, ATP1B1, NCAPG

Column: 41467_2024_45902_MOESM10_ESM.xlsx-Tab3_GSEA_GMT_Gene_Set-Unnamed_865
Genes (13): GFER, SLIT2, NEFL, PSME2, LONRF3, HAND1, NIP7, POU3F2, ZCCHC13, MRPL20, MAK16, PPP1R16B, TPD52L3

Column: 41467_2024_45902_MOESM10_ESM.xlsx-Tab3_GSEA_GMT_Gene_Set-Unnamed_866
Genes (13): NIPBL, TPH2, RFC4, SF3A3, PEAR1, PPP1R1A, PRNP, ANAPC4, MANF, RBM38, H2BC17, SLC50A1, ASIC2

Column: 41467_2024_45902_MOESM10_ESM.xlsx-Tab3_GSEA_GMT_Gene_Set-Unnamed_867
Genes (12): CARNS1, MRPS26, NKAP, PPP1R2, PDZD2, PLPP6, TPRX1, ZFAND3, UBR3, RNF2, RHOH, SLITRK1

Column: 41467_2024_45902_MOESM10_ESM.xlsx-Tab3_GSEA_GMT_Gene_Set-Unnamed_868
Genes (13): ARF5, OTX2, CEP250, PPP1R7, SGPP2, FOXC2, MARS2, DPY19L4, TPTE, ZDHHC1, LIMCH1, ERI1, NLE1

Column: 41467_2024_45902_MOESM10_ESM.xlsx-Tab3_GSEA_GMT_Gene_Set-Unnamed_869
Genes (13): USP13, MEOX2, COMMD8, MASTL, SOX14, NSUN5, DYNC2I2, NMD3, GTPBP3, PPP1R8, OBSL1, BASP1, TREML4

Column: 41467_2024_45902_MOESM10_ESM.xlsx-Tab3_GSEA_GMT_Gene_Set-Unnamed_870
Genes (12): EPHB2, MEP1B, NMNAT1, MAT2A, PPP2R1B, TPBG, RAP2C, OLFML2B, CYP24A1, CCDC136, TRHR, USP46

Column: 41467_2024_45902_MOESM10_ESM.xlsx-Tab3_GSEA_GMT_Gene_Set-Unnamed_871
Genes (13): PPP2R2D, SLC16A2, HRAS, H1-10, MAU2, MMD2, CUZD1, POFUT2, NOB1, ZNF212, TRIM40, KIT, COMMD6

Column: 41467_2024_45902_MOESM10_ESM.xlsx-Tab3_GSEA_GMT_Gene_Set-Unnamed_872
Genes (12): PPP2R5C, NOC3L, EPHA5, MAX, TCF21, CYB561D2, VDAC3, PMAIP1, ATOH8, TRIM42, APOBEC4, FBXL15

Column: 41467_2024_45902_MOESM10_ESM.xlsx-Tab3_GSEA_GMT_Gene_Set-Unnamed_873
Genes (13): FLNA, TRIM43, SULT1E1, FAM53B, ESPN, PPP2R5D, HAND1, SETD3, MBTPS1, NOC4L, QTRT2, SRF, CYB5A

Column: 41467_2024_45902_MOESM10_ESM.xlsx-Tab3_GSEA_GMT_Gene_Set-Unnamed_874
Genes (13): DCK, ACSBG1, MCL1, RASGRP1, ATMIN, LRPAP1, NOL10, PPP2R5E, GPR137B, MIDN, KCTD8, CPA6, TRIM48

Column: 41467_2024_45902_MOESM10_ESM.xlsx-Tab3_GSEA_GMT_Gene_Set-Unnamed_875
Genes (13): GPR143, SUSD4, OCEL1, MCM2, NOL11, MT1G, PPP5C, HNRNPM, SEC31A, TRIM49, L3HYPDH, USP15, OVCA2

Column: 41467_2024_45902_MOESM10_ESM.xlsx-Tab3_GSEA_GMT_Gene_Set-Unnamed_876
Genes (12): B4GALNT2, POLR2K, KIF9, NOL12, ZNF622, SAYSD1, SUSD4, TRIM51, PPP6C, HTR1A, MCM3, NPM3

Column: 41467_2024_45902_MOESM10_ESM.xlsx-Tab3_GSEA_GMT_Gene_Set-Unnamed_877
Genes (12): NOL6, ONECUT1, WDFY3, FTO, MSL2, CUTA, RPUSD4, KISS1R, DNAJC8, TRIM60, LGALS3, MCM3AP

Column: 41467_2024_45902_MOESM10_ESM.xlsx-Tab3_GSEA_GMT_Gene_Set-Unnamed_878
Genes (13): HOXA3, CDC50B, ATP6V1D, TRIM67, ANXA2R, MCM4, PTPN13, EMC10, PTGR2, KLHL20, NOL7, HBEGF, PRC1

Column: 41467_2024_45902_MOESM10_ESM.xlsx-Tab3_GSEA_GMT_Gene_Set-Unnamed_879
Genes (12): MCM5, GRIK1, AFF1, COMMD10, PRDX3, NOL8, TRIML1, PRRT3, POLR1F, ZMAT5, COL4A4, DDX41

Column: 41467_2024_45902_MOESM10_ESM.xlsx-Tab3_GSEA_GMT_Gene_Set-Unnamed_880
Genes (13): FGFBP3, NOL9, UMPS, TRPC5, CTSD, CORO6, PDLIM5, PRIM1, TXNRD1, TCF20, OXCT2, INTS12, MCM6

Column: 41467_2024_45902_MOESM10_ESM.xlsx-Tab3_GSEA_GMT_Gene_Set-Unnamed_881
Genes (13): PROSER2, TRPC7, MCM7, DHX33, YIPF5, BARX2, NEURL1, PRIM2, BMPR1B, NOLC1, PAX1, RTCA, EMD

Column: 41467_2024_45902_MOESM10_ESM.xlsx-Tab3_GSEA_GMT_Gene_Set-Unnamed_882
Genes (13): TBX22, SMAD6, EIF4E, NOM1, S100A12, UQCRC2, PRKAA1, IL7, MCMBP, QSOX1, CDC34, C1orf198, TRPM1

Column: 41467_2024_45902_MOESM10_ESM.xlsx-Tab3_GSEA_GMT_Gene_Set-Unnamed_883
Genes (13): NONO, RTL8A, TRPV5, FOXE3, EMCN, PRKCB, KIF23, APC2, GDF6, SLC25A30, MCRS1, ZNF195, RPF2

Column: 41467_2024_45902_MOESM10_ESM.xlsx-Tab3_GSEA_GMT_Gene_Set-Unnamed_884
Genes (12): TSGA13, NOP10, HSP90B1, BACH2, ABHD11, ZNF765, RNF170, MDN1, PRKD1, PPP3CA, MON2, FRMPD4

Column: 41467_2024_45902_MOESM10_ESM.xlsx-Tab3_GSEA_GMT_Gene_Set-Unnamed_885
Genes (13): SLC39A8, CYP4X1, RASGRF1, PDLIM2, SFT2D2, PRKD3, MED1, FRZB, TSHB, PLXNB2, RPS3, NOP14, FN1

Column: 41467_2024_45902_MOESM10_ESM.xlsx-Tab3_GSEA_GMT_Gene_Set-Unnamed_886
Genes (13): PRKDC, NOP16, TSPAN16, KLK10, CD63, SHH, S1PR5, ADRA1A, UBE2D3, SMC5, EXOSC2, USP45, MED10

Column: 41467_2024_45902_MOESM10_ESM.xlsx-Tab3_GSEA_GMT_Gene_Set-Unnamed_887
Genes (13): SCIN, LIFR, SLC26A6, NOP2, ANKRD36B, COL2A1, TSPO2, PRMT6, MAN1A1, NHLRC1, TET2, MED11, ARK2N

Column: 41467_2024_45902_MOESM10_ESM.xlsx-Tab3_GSEA_GMT_Gene_Set-Unnamed_888
Genes (13): MED17, CXXC1, TSPY1, DKK2, DPP3, PHF6, SHFL, PROM1, KLHL3, GATA4, NOP56, CACNA1D, CFAP300

Column: 41467_2024_45902_MOESM10_ESM.xlsx-Tab3_GSEA_GMT_Gene_Set-Unnamed_889
Genes (13): PAPSS1, HLA-F, TSPYL6, ULK1, CKB, MED18, PRPF4, EML5, MPHOSPH9, NOP58, IRF2BP2, HOXD13, BAZ1A

Column: 41467_2024_45902_MOESM10_ESM.xlsx-Tab3_GSEA_GMT_Gene_Set-Unnamed_890
Genes (13): PRPF40A, MTA3, TRIM25, PYY, NOP9, MEX3B, ANKRD9, CXCL14, TSSK1B, MED20, COL25A1, DENND3, PRR11

Column: 41467_2024_45902_MOESM10_ESM.xlsx-Tab3_GSEA_GMT_Gene_Set-Unnamed_891
Genes (13): CEP55, KCNC4, ENPEP, MED21, CACNA1B, NPAT, SLC16A3, PRPS1, MAN1A2, TSSK2, RNF181, TET1, CXCL14

Column: 41467_2024_45902_MOESM10_ESM.xlsx-Tab3_GSEA_GMT_Gene_Set-Unnamed_892
Genes (12): TXNDC8, NPLOC4, MED22, PRPS2, ARMC1, TBX5, SLC12A9, CXCL16, FAM241A, NSD3, DQX1, CUL5

Column: 41467_2024_45902_MOESM10_ESM.xlsx-Tab3_GSEA_GMT_Gene_Set-Unnamed_893
Genes (13): RFPL1, PRR14, NPM1, FOXP4, ARSJ, SOX17, EDEM1, MED26, FRMD8, YIPF2, TYR, APLN, LHX8

Column: 41467_2024_45902_MOESM10_ESM.xlsx-Tab3_GSEA_GMT_Gene_Set-Unnamed_894
Genes (13): HSD17B6, GNA14, NDST4, DUOXA2, NRDE2, ZBTB34, UBQLN3, LY6E, CASP9, SEC24D, PRR5L, ZZZ3, MED27

Column: 41467_2024_45902_MOESM10_ESM.xlsx-Tab3_GSEA_GMT_Gene_Set-Unnamed_895
Genes (13): IL15RA, MED28, TRAM1L1, WNT10A, NRF1, UMOD, BARHL2, PIM3, MICAL1, F2R, ECT2, SLC38A6, PRUNE1

Column: 41467_2024_45902_MOESM10_ESM.xlsx-Tab3_GSEA_GMT_Gene_Set-Unnamed_896
Genes (12): PROP1, NSA2, KREMEN1, PSAT1, MED29, EGFLAM, ALDH4A1, TRMT112, METTL14, ZFAND2B, TNIP2, UROC1

Column: 41467_2024_45902_MOESM10_ESM.xlsx-Tab3_GSEA_GMT_Gene_Set-Unnamed_897
Genes (13): USP17L2, CCDC126, SLCO2A1, NDNF, NSF, MED30, TMEM259, ECHS1, ZNRF4, FGF11, UCN, ISOC1, PSMC3

Column: 41467_2024_45902_MOESM10_ESM.xlsx-Tab3_GSEA_GMT_Gene_Set-Unnamed_898
Genes (13): RNF166, PSMC3IP, TMCC3, POLR2I, NSL1, ANXA5, ADAMTS2, MED31, USP26, MT1B, HLX, BEND3, SLC66A1

Column: 41467_2024_45902_MOESM10_ESM.xlsx-Tab3_GSEA_GMT_Gene_Set-Unnamed_899
Genes (13): CRLF1, NUP62, MED4, BLTP1, NSMCE1, MEST, USP29, ELOVL1, SLC6A3, AMZ2, PLAAT3, PSMD1, SAMHD1

Column: 41467_2024_45902_MOESM10_ESM.xlsx-Tab3_GSEA_GMT_Gene_Set-Unnamed_900
Genes (12): ANKRD50, MBNL1, VPS41, KLHL29, UTS2R, CPAP, MYF6, NSMCE4A, MED6, PSMD10, DRAM1, H4C3

Column: 41467_2024_45902_MOESM10_ESM.xlsx-Tab3_GSEA_GMT_Gene_Set-Unnamed_901
Genes (13): DLX1, PSMD11, TRIM32, REC8, MED7, ZFTRAF1, FAT4, NSRP1, HOXB7, GFUS, SHE, VAX1, LAMP2

Column: 41467_2024_45902_MOESM10_ESM.xlsx-Tab3_GSEA_GMT_Gene_Set-Unnamed_902
Genes (13): HS6ST3, NR1H3, INTU, MED8, NSUN4, NR2E3, CEP85, OAZ1, IGFBP3, PSMD13, VCX3A, MCHR2, PRRT3

Column: 41467_2024_45902_MOESM10_ESM.xlsx-Tab3_GSEA_GMT_Gene_Set-Unnamed_903
Genes (13): MT1M, PSME3, NUBP1, CHCHD10, PTGER2, PNMA1, ILDR2, LNPK, VHLL, MT1H, PCDH10, MTR, MED9

Column: 41467_2024_45902_MOESM10_ESM.xlsx-Tab3_GSEA_GMT_Gene_Set-Unnamed_904
Genes (12): CD44, ATXN1, CHMP2A, CNNM2, NUBP2, PSMG1, PCDH18, CHST3, MEPCE, RBM47, VN1R2, SUV39H2

Column: 41467_2024_45902_MOESM10_ESM.xlsx-Tab3_GSEA_GMT_Gene_Set-Unnamed_905
Genes (13): SLC46A2, MCM10, SLC4A2, ALG9, PTBP1, HSF4, NUDC, LHX4, VN1R4, SLC7A11, COL2A1, DNAJB4, METAP1

Column: 41467_2024_45902_MOESM10_ESM.xlsx-Tab3_GSEA_GMT_Gene_Set-Unnamed_906
Genes (13): CD82, METAP2, NUDCD3, NAPEPLD, USB1, PRKCH, UNCX, VN1R5, HPCAL4, NDUFC1, RANBP3, PTGER3, ABCA7

Column: 41467_2024_45902_MOESM10_ESM.xlsx-Tab3_GSEA_GMT_Gene_Set-Unnamed_907
Genes (13): METTL1, PAXX, MAN2A1, VPREB1, TNKS, KCNK13, FEZF2, INSIG2, RPA3, UQCC5, SCOC, PTMA, NUDT21

Column: 41467_2024_45902_MOESM10_ESM.xlsx-Tab3_GSEA_GMT_Gene_Set-Unnamed_908
Genes (12): NUF2, ACYP1, MICOS13, PKP1, RNF214, PITX2, SLC10A7, PTP4A1, METTL14, B3GNT5, PIGZ, VRTN

Column: 41467_2024_45902_MOESM10_ESM.xlsx-Tab3_GSEA_GMT_Gene_Set-Unnamed_909
Genes (13): EDNRA, GPANK1, METTL16, HACD3, MED9, TIMP1, CGB8, VSX2, TRIM46, TENT5A, CLSTN2, OBSCN, NUFIP1

Column: 41467_2024_45902_MOESM10_ESM.xlsx-Tab3_GSEA_GMT_Gene_Set-Unnamed_910
Genes (13): WFDC10A, METTL17, NUP107, KIF2C, PTPN11, APAF1, ARHGAP10, EML5, FEZ1, PRKCE, TRIM42, REX1BD, STXBP5

Column: 41467_2024_45902_MOESM10_ESM.xlsx-Tab3_GSEA_GMT_Gene_Set-Unnamed_911
Genes (13): NCAM1, NEK6, PDSS2, NUP133, PCSK1N, PTPN5, IGSF8, DCLK2, CSF1, BDNF, WFDC11, CNBP, METTL23

Column: 41467_2024_45902_MOESM10_ESM.xlsx-Tab3_GSEA_GMT_Gene_Set-Unnamed_912
Genes (12): TAGLN3, WFDC9, GPR157, NDUFB10, ADAM30, PTPRF, METTL3, ACD, SLC30A3, LRBA, NFKBIE, NUP153

Column: 41467_2024_45902_MOESM10_ESM.xlsx-Tab3_GSEA_GMT_Gene_Set-Unnamed_913
Genes (13): TMT1A, SEMA4C, PDGFC, PHF19, PML, EPB41L3, LMX1B, REXO2, DSC3, SLC15A3, XAGE2, PTTG1, NUP155

Column: 41467_2024_45902_MOESM10_ESM.xlsx-Tab3_GSEA_GMT_Gene_Set-Unnamed_914
Genes (12): SAC3D1, NR2F1, MEX3A, KCNJ15, FAF1, NUP160, EHD1, INA, RAPGEF2, NKX2-3, XAGE5, LRRC20

Column: 41467_2024_45902_MOESM10_ESM.xlsx-Tab3_GSEA_GMT_Gene_Set-Unnamed_915
Genes (13): NR1D1, DDX50, PAX8, NAF1, SFRP4, USE1, PTGES2, SKA2, MFAP1, PUS1, MRPS25, NUP188, XKR7

Column: 41467_2024_45902_MOESM10_ESM.xlsx-Tab3_GSEA_GMT_Gene_Set-Unnamed_916
Genes (13): PHC1, PPIL4, RASEF, PUS7, ZAN, KDM5D, PPP1R35, NUP205, TRIM36, SACK1D, MFN2, NEMP1, NPY5R

Column: 41467_2024_45902_MOESM10_ESM.xlsx-Tab3_GSEA_GMT_Gene_Set-Unnamed_917
Genes (12): RTL4, RNF10, NUP214, NECTIN3, SLF1, MARCHF1, ACAN, MYO10, MGAT2, PGAP6, MICOS10, ZCCHC13

Column: 41467_2024_45902_MOESM10_ESM.xlsx-Tab3_GSEA_GMT_Gene_Set-Unnamed_918
Genes (11): NUP43, MIOS, ADO, PKIA, CPE, TMX3, NT5C, MAP6D1, PEX2, FBXO3, RTL4

Column: 41467_2024_45902_MOESM10_ESM.xlsx-Tab3_GSEA_GMT_Gene_Set-Unnamed_919
Genes (12): TTI1, PALLD, TRHDE, MAPK12, PXN, PIP4P2, MIPEP, ZG16, NUP50, CSMD1, PTGR2, HTRA4

Column: 41467_2024_45902_MOESM10_ESM.xlsx-Tab3_GSEA_GMT_Gene_Set-Unnamed_920
Genes (13): QTMAN, NUP54, ZIC3, VAMP4, MLLT10, COMMD4, QRSL1, DNMT3B, LPL, MIS12, NDUFA12, NKD1, AADAT

Column: 41467_2024_45902_MOESM10_ESM.xlsx-Tab3_GSEA_GMT_Gene_Set-Unnamed_921
Genes (13): ZIM3, HACL2, TNNT2, GALNT7, ZNF234, MIS18A, NUP85, EPHA7, CDK14, RFTN1, PRICKLE1, SIK3, PAX9

Column: 41467_2024_45902_MOESM10_ESM.xlsx-Tab3_GSEA_GMT_Gene_Set-Unnamed_922
Genes (13): CGB7, CBLL2, AHRR, RAB14, RPS6KC1, RPS10, LTBP2, NANOS2, FRMD8, NUP88, FBXO8, MIS18BP1, NDUFAF3

Column: 41467_2024_45902_MOESM10_ESM.xlsx-Tab3_GSEA_GMT_Gene_Set-Unnamed_923
Genes (13): NUP93, GRIN2D, CEP97, GREB1L, ASB9, ASPRV1, DCTD, PARP1, ZNF648, CCDC106, GFPT2, MKRN1, RAB1A

Column: 41467_2024_45902_MOESM10_ESM.xlsx-Tab3_GSEA_GMT_Gene_Set-Unnamed_924
Genes (13): NUP98, DUSP1, DDT, RAB23, MLST8, ZNF679, MAL, ADAM2, DLX3, WWC2, ATP1B1, GYG1, ATF3

Column: 41467_2024_45902_MOESM10_ESM.xlsx-Tab3_GSEA_GMT_Gene_Set-Unnamed_925
Genes (13): MMS19, ZNF71, AMH, MARCHF6, KIF16B, RIMKLA, NUP58, CDKN2AIP, ZNF804B, NEUROG3, CDC42EP4, RAB28, GLCE

Column: 41467_2024_45902_MOESM10_ESM.xlsx-Tab3_GSEA_GMT_Gene_Set-Unnamed_926
Genes (13): MMS22L, NUP42, RABAC1, GPR183, HTR2C, IRF2, PPT2, ZNRF4, LMCD1, DLGAP5, RAB3IP, LIN28B, CYP27B1

Column: 41467_2024_45902_MOESM10_ESM.xlsx-Tab3_GSEA_GMT_Gene_Set-Unnamed_927
Genes (13): SLC25A4, RGN, RAB8A, MRPS30, PUSL1, MNAT1, ZP2, TBL1XR1, SOX14, FAM76A, MAPK6, NUS1, GAD2

Column: 41467_2024_45902_MOESM10_ESM.xlsx-Tab3_GSEA_GMT_Gene_Set-Unnamed_928
Genes (12): SLC2A13, ADGRL3, ZP4, MOB4, RAC1, MYLIP, NUSAP1, GBA1, HOXC13, CD151, MARCHF3, MAML1

Column: 41467_2024_45902_MOESM10_ESM.xlsx-Tab3_GSEA_GMT_Gene_Set-Unnamed_929
Genes (13): RACGAP1, B4GALNT1, NUTF2, NKD2, ZSWIM2, CDT1, FSAF1, WNT7A, PHF3, ULBP1, SRPX2, YWHAH, MOCS3

Column: 41467_2024_45902_MOESM10_ESM.xlsx-Tab3_GSEA_GMT_Gene_Set-Unnamed_930
Genes (12): SSRP1, PPIF, USP49, NVL, GSTK1, CACNA1G, C11orf58, RAD1, HAND2, SPICE1, MOG, ICE1

Column: 41467_2024_45902_MOESM10_ESM.xlsx-Tab3_GSEA_GMT_Gene_Set-Unnamed_931
Genes (12): RAD18, RIMBP2, MOK, RAB9B, OGDH, POP7, TRPS1, HOXA4, OXCT1, TENT4A, NARS2, GNPAT

Column: 41467_2024_45902_MOESM10_ESM.xlsx-Tab3_GSEA_GMT_Gene_Set-Unnamed_932
Genes (12): OGT, TTC28, MYO10, RAD23A, HS3ST4, SEMA5A, DGKI, BLCAP, ENO2, MPHOSPH10, LDOC1, PEX10

Column: 41467_2024_45902_MOESM10_ESM.xlsx-Tab3_GSEA_GMT_Gene_Set-Unnamed_933
Genes (11): OIP5, FGF9, PCDH7, GPS1, RAD51, USP5, PNRC2, MRE11, ALDH1L1, CETN3, MARCHF2

Column: 41467_2024_45902_MOESM10_ESM.xlsx-Tab3_GSEA_GMT_Gene_Set-Unnamed_934
Genes (12): TRADD, CREB3L4, PPP1R13B, OPA1, ZZEF1, MRGBP, FKBP2, MLKL, BASP1, RAD51AP1, CNGA3, KDM5B

Column: 41467_2024_45902_MOESM10_ESM.xlsx-Tab3_GSEA_GMT_Gene_Set-Unnamed_935
Genes (10): APLF, MRPL1, CST3, ENTPD7, IK, SLU7, LTO1, ZNF365, CACNA1G, RAD51C

Column: 41467_2024_45902_MOESM10_ESM.xlsx-Tab3_GSEA_GMT_Gene_Set-Unnamed_936
Genes (12): RAD54B, JMJD1C, CHTF18, SLC6A3, TTLL7, MRPL10, LHX3, MRPL1, ORC1, POLR3K, AQP3, CDH12

Column: 41467_2024_45902_MOESM10_ESM.xlsx-Tab3_GSEA_GMT_Gene_Set-Unnamed_937
Genes (12): MEFV, RAD54L, LMF2, DROSHA, ORC2, MARCHF4, MAP7D2, MRPL12, SMC3, LONP2, NRIP3, MAD1L1

Column: 41467_2024_45902_MOESM10_ESM.xlsx-Tab3_GSEA_GMT_Gene_Set-Unnamed_938
Genes (12): MESP1, RALGPS2, PFDN4, FAM43B, GCH1, POLR2E, MRPL13, TARS1, HS3ST3B1, ANGPTL4, ORC3, USP20

Column: 41467_2024_45902_MOESM10_ESM.xlsx-Tab3_GSEA_GMT_Gene_Set-Unnamed_939
Genes (12): PODN, STXBP6, MRPL14, ZNF850, ETS2, SEC24D, AMACR, HECTD2, ARL6IP4, RANBP1, ORC4, NUDT1

Column: 41467_2024_45902_MOESM10_ESM.xlsx-Tab3_GSEA_GMT_Gene_Set-Unnamed_940
Genes (12): RANBP9, ZFHX3, OGA, IL1RAP, TMEM59L, ALPP, VPS28, ORC5, MRPL15, CDKN3, DNMT3B, UGT3A2

Column: 41467_2024_45902_MOESM10_ESM.xlsx-Tab3_GSEA_GMT_Gene_Set-Unnamed_941
Genes (12): WDR70, OSTC, MRPL16, CUL4A, RNF19A, DGAT1, SLC10A4, ZNF644, CASQ2, ORC6, PPOX, RANGAP1

Column: 41467_2024_45902_MOESM10_ESM.xlsx-Tab3_GSEA_GMT_Gene_Set-Unnamed_942
Genes (12): PPIC, LIFR, PAK6, CWH43, PSENEN, MANBA, PSD2, RAP1A, OSBP, MRPL17, RNF125, AQR

Column: 41467_2024_45902_MOESM10_ESM.xlsx-Tab3_GSEA_GMT_Gene_Set-Unnamed_943
Genes (12): SDK2, TLX1, LBX1, OSGEP, HLTF, C6, RAP1GAP, RHOB, MRPL18, ATP5ME, TBXAS1, SMYD3

Column: 41467_2024_45902_MOESM10_ESM.xlsx-Tab3_GSEA_GMT_Gene_Set-Unnamed_944
Genes (12): KLF4, OXA1L, STOML1, ATOH1, JADE3, ECEL1, PMF1, STING1, MRPL19, RAPH1, HOXD9, NNT

Column: 41467_2024_45902_MOESM10_ESM.xlsx-Tab3_GSEA_GMT_Gene_Set-Unnamed_945
Genes (12): STK32B, RLIM, USP36, CDC42EP3, KCNK5, FAXDC2, PA2G4, AMOT, PELO, APBB2, MRPL2, RBBP4

Column: 41467_2024_45902_MOESM10_ESM.xlsx-Tab3_GSEA_GMT_Gene_Set-Unnamed_946
Genes (12): SEC22C, TUBA8, ERFE, ZCCHC9, FIS1, PABPC1, RBBP5, ARL15, MRPL20, SNCA, KCND3, NDUFB10

Column: 41467_2024_45902_MOESM10_ESM.xlsx-Tab3_GSEA_GMT_Gene_Set-Unnamed_947
Genes (12): XRCC1, VGF, SCAND1, KRT23, LACTB, SNX18, CFAP276, MRPL21, APEX2, EZR, PABPN1, RBM11

Column: 41467_2024_45902_MOESM10_ESM.xlsx-Tab3_GSEA_GMT_Gene_Set-Unnamed_948
Genes (12): MRPL22, GINS2, RBM12, ACBD5, SYNE3, PLPPR1, RNASEK, GIPC2, PDE4D, ITGA1, PAF1, SMPD1

Column: 41467_2024_45902_MOESM10_ESM.xlsx-Tab3_GSEA_GMT_Gene_Set-Unnamed_949
Genes (11): NPDC1, MRPL24, NFIX, RBFOX1, PAFAH1B1, BRD7, PRICKLE1, RGL1, BARD1, FIBP, ZSWIM6

Column: 41467_2024_45902_MOESM10_ESM.xlsx-Tab3_GSEA_GMT_Gene_Set-Unnamed_950
Genes (12): RBM27, VPS13B, ADH5, TUBA4A, PAICS, TMEM132E, IPO11, NRXN3, MRPL27, TMEM160, EOMES, NFE2L1

Column: 41467_2024_45902_MOESM10_ESM.xlsx-Tab3_GSEA_GMT_Gene_Set-Unnamed_951
Genes (11): CCNY, PIK3R1, INHBA, ALOX5, KIF20B, MRPL28, PAK1IP1, MGAT5B, RORB, MARCHF8, CBX4

Column: 41467_2024_45902_MOESM10_ESM.xlsx-Tab3_GSEA_GMT_Gene_Set-Unnamed_952
Genes (12): RBM8A, ABHD11, SLC16A14, TMEM171, MRPL3, COLEC12, OLFML2B, GAS6, PALB2, RBBP6, HLX, RCN3

Column: 41467_2024_45902_MOESM10_ESM.xlsx-Tab3_GSEA_GMT_Gene_Set-Unnamed_953
Genes (11): TMUB1, RCOR1, MRPL32, NDUFA6, LMO4, BRWD1, SORCS2, ENC1, ST6GAL2, PAM16, BRINP3

Column: 41467_2024_45902_MOESM10_ESM.xlsx-Tab3_GSEA_GMT_Gene_Set-Unnamed_954
Genes (12): RFC1, FAM174A, MRPL33, GFM2, TCOF1, JUN, PAPOLG, MATN3, GAMT, GRINA, PGM5, ALPI

Column: 41467_2024_45902_MOESM10_ESM.xlsx-Tab3_GSEA_GMT_Gene_Set-Unnamed_955
Genes (11): PARN, ABCC5, PTPRU, ANKS6, NEIL1, SV2C, RFC2, FBN1, DESI1, MRPL34, NLE1

Column: 41467_2024_45902_MOESM10_ESM.xlsx-Tab3_GSEA_GMT_Gene_Set-Unnamed_956
Genes (11): PARS2, HS6ST3, MRPL35, ZNF420, COL18A1, HES4, AXIN2, IQGAP2, FLOT1, RFC3, DCHS2

Column: 41467_2024_45902_MOESM10_ESM.xlsx-Tab3_GSEA_GMT_Gene_Set-Unnamed_957
Genes (12): SIDT1, PAXBP1, TRIM45, ARPP19, POLR2L, RFC4, SNRPN, MRPL36, TMEM254, F2R, LTK, RNF212

Column: 41467_2024_45902_MOESM10_ESM.xlsx-Tab3_GSEA_GMT_Gene_Set-Unnamed_958
Genes (12): PCBP2, RFC5, WFDC5, WWTR1, AP3B1, GNPDA1, ADAM10, MRPL37, RFNG, SECISBP2, CYP2J2, H4C8

Column: 41467_2024_45902_MOESM10_ESM.xlsx-Tab3_GSEA_GMT_Gene_Set-Unnamed_959
Genes (12): ANKRD53, RFWD3, RAB24, GPC3, CA6, SSBP2, CAMK2B, YOD1, PCF11, COL27A1, RILPL2, MRPL38

Column: 41467_2024_45902_MOESM10_ESM.xlsx-Tab3_GSEA_GMT_Gene_Set-Unnamed_960
Genes (11): GPAM, SLC1A2, MRPL39, KCNIP3, SERPINB2, MICAL2, COX7C, SNTB1, PCID2, RHEB, RIN3

Column: 41467_2024_45902_MOESM10_ESM.xlsx-Tab3_GSEA_GMT_Gene_Set-Unnamed_961
Genes (12): WFDC3, ALX1, RHOH, CDC25C, MAP3K5, ATP6V1B2, MRPL4, PCNA, TIMM13, ATP6V0E2, TRIML1, CETN3

Column: 41467_2024_45902_MOESM10_ESM.xlsx-Tab3_GSEA_GMT_Gene_Set-Unnamed_962
Genes (11): ARRDC3, ECEL1, PCNP, LAPTM4A, L3MBTL1, RIF1, SCARB2, HHIP, ABHD13, SF3B5, MRPL40

Column: 41467_2024_45902_MOESM10_ESM.xlsx-Tab3_GSEA_GMT_Gene_Set-Unnamed_963
Genes (12): EHHADH, SERTAD4, ANKIB1, RMI1, MRPL41, METRNL, PCNT, ISYNA1, ZNF436, PPP1CC, ST3GAL4, ELL2

Column: 41467_2024_45902_MOESM10_ESM.xlsx-Tab3_GSEA_GMT_Gene_Set-Unnamed_964
Genes (12): C11orf96, MRPL43, PCYT1A, CDADC1, CAST, SIX2, RASSF5, COL5A2, EEF1D, MGLL, AEBP2, RNASEH2A

Column: 41467_2024_45902_MOESM10_ESM.xlsx-Tab3_GSEA_GMT_Gene_Set-Unnamed_965
Genes (12): COBL, ZFHX3, RNF115, PAM, C1QTNF1, PDAP1, PTHLH, MMP26, SRM, PLAGL1, RPS18, MRPL44

Column: 41467_2024_45902_MOESM10_ESM.xlsx-Tab3_GSEA_GMT_Gene_Set-Unnamed_966
Genes (12): MACIR, MRPL45, TENT5C, SLC2A10, GABPB2, TRIM15, PDCD11, ARHGAP10, PLEKHJ1, THBS1, RNF126, AMT

Column: 41467_2024_45902_MOESM10_ESM.xlsx-Tab3_GSEA_GMT_Gene_Set-Unnamed_967
Genes (12): CPT1C, TFPI, EMC6, NUDT12, DRAXIN, RNF138, MRPL49, NBPF11, RBCK1, ACOT2, PDCD2, ONECUT2

Column: 41467_2024_45902_MOESM10_ESM.xlsx-Tab3_GSEA_GMT_Gene_Set-Unnamed_968
Genes (12): PDCL, PTPRU, GPRC5C, MIEN1, YRDC, KANK1, RNF175, HSD17B1, L3MBTL4, MRPL50, EFNA5, C12orf57

Column: 41467_2024_45902_MOESM10_ESM.xlsx-Tab3_GSEA_GMT_Gene_Set-Unnamed_969
Genes (12): ADAM20, GJD2, SCUBE3, RNF182, DNAH2, HES6, PDPK1, MRPL51, F8, FER, CAV2, RUNX2

Column: 41467_2024_45902_MOESM10_ESM.xlsx-Tab3_GSEA_GMT_Gene_Set-Unnamed_970
Genes (12): PDRG1, MAN2A1, LY6D, NR4A3, DCAF5, LZIC, TNFRSF19, PMPCA, OBI1, MRPL53, ATG16L2, WNT16

Column: 41467_2024_45902_MOESM10_ESM.xlsx-Tab3_GSEA_GMT_Gene_Set-Unnamed_971
Genes (12): HMGA2, PDS5A, LHX6, NR2C1, SRP19, MRPL54, GRAMD1B, SAT2, SAMD4A, PTBP3, CCNB1, DLX3

Column: 41467_2024_45902_MOESM10_ESM.xlsx-Tab3_GSEA_GMT_Gene_Set-Unnamed_972
Genes (12): PDSS1, ROR1, ZNF440, CEP128, ZNF608, MRPL55, LARP4B, REEP4, FOXL2, EPGN, TRIM56, NFIA

Column: 41467_2024_45902_MOESM10_ESM.xlsx-Tab3_GSEA_GMT_Gene_Set-Unnamed_973
Genes (12): PMP22, CHCHD7, ESAM, TMEM147, PPARG, PRMT8, CHSY1, PDSS2, PHAX, RPA1, FGFRL1, MRPL57

Column: 41467_2024_45902_MOESM10_ESM.xlsx-Tab3_GSEA_GMT_Gene_Set-Unnamed_974
Genes (12): PES1, RPE, ASCL4, KIF1B, SAE1, MRPL9, MAP7D2, CROCC, LYRM7, PIDD1, PIKFYVE, PLAC1

Column: 41467_2024_45902_MOESM10_ESM.xlsx-Tab3_GSEA_GMT_Gene_Set-Unnamed_975
Genes (10): TMEM205, RAPGEF6, GDA, TGOLN2, MCL1, RPP25, IGF2, GATB, MRPS10, ZGRF1

Column: 41467_2024_45902_MOESM10_ESM.xlsx-Tab3_GSEA_GMT_Gene_Set-Unnamed_976
Genes (11): PET117, THAP10, NKX2-3, CFTR, PSD3, RPRD1A, MRPS11, SLC30A10, RNF133, PHF20L1, C5orf15

Column: 41467_2024_45902_MOESM10_ESM.xlsx-Tab3_GSEA_GMT_Gene_Set-Unnamed_977
Genes (12): GATA3, PFAS, TGFBI, MINDY1, DMRT3, VSX2, XAF1, ZBED4, MRPS12, ACTC1, RPS2, DPF3

Column: 41467_2024_45902_MOESM10_ESM.xlsx-Tab3_GSEA_GMT_Gene_Set-Unnamed_978
Genes (11): ZMAT3, SCAPER, TMPO, DUOX1, SPOCK1, MRPS14, RPS27L, TCF15, PFDN1, JUND, BIRC3

Column: 41467_2024_45902_MOESM10_ESM.xlsx-Tab3_GSEA_GMT_Gene_Set-Unnamed_979
Genes (11): PFDN2, ZDHHC2, POFUT4, UBE2Q1, CTNNA1, KCNK12, MRPS16, CNOT9, ZNRD2, FAM241A, SIM2

Column: 41467_2024_45902_MOESM10_ESM.xlsx-Tab3_GSEA_GMT_Gene_Set-Unnamed_980
Genes (11): MRPS18A, PCDH17, BTG2, STT3B, TMEM256, TROAP, PURA, PDZRN3, RRM1, GPR12, PFDN5

Column: 41467_2024_45902_MOESM10_ESM.xlsx-Tab3_GSEA_GMT_Gene_Set-Unnamed_981
Genes (11): TBXT, MRPS18B, SHMT1, SHH, PCDHGB2, PFDN6, RRM2, RBM5, CKB, PNPLA2, GNAZ

Column: 41467_2024_45902_MOESM10_ESM.xlsx-Tab3_GSEA_GMT_Gene_Set-Unnamed_982
Genes (11): NEURL1, SIRT3, MRPS2, RRP1B, LACC1, SPRY4, NAT14, TBP, PGAM1, TMOD2, ABL2

Column: 41467_2024_45902_MOESM10_ESM.xlsx-Tab3_GSEA_GMT_Gene_Set-Unnamed_983
Genes (11): VPS13C, MIA3, RRS1, RRM2B, ARHGAP26, PGD, MRPS21, DCTD, RECQL4, HSPA4L, SIM2

Column: 41467_2024_45902_MOESM10_ESM.xlsx-Tab3_GSEA_GMT_Gene_Set-Unnamed_984
Genes (11): MRPS22, ARIH1, GNB2, GGA2, TMEM88, PGGT1B, YIPF5, GALNT10, SLC4A4, ZNF284, RSPRY1

Column: 41467_2024_45902_MOESM10_ESM.xlsx-Tab3_GSEA_GMT_Gene_Set-Unnamed_985
Genes (10): ZNRF2, TLX3, HEPACAM, E2F6, MRPS23, SLC2A4RG, LARS1, RTCA, PGK1, TAFA4

Column: 41467_2024_45902_MOESM10_ESM.xlsx-Tab3_GSEA_GMT_Gene_Set-Unnamed_986
Genes (11): SEMA7A, CBLN4, SHISA8, PGM3, KHK, RTN4IP1, RNF20, POLR2J, JAKMIP2, RSPO1, MRPS24

Column: 41467_2024_45902_MOESM10_ESM.xlsx-Tab3_GSEA_GMT_Gene_Set-Unnamed_987
Genes (10): BIK, LAT2, RTTN, BRPF3, PPARGC1B, TIGD5, MRPS25, HRK, PSME1, PGS1

Column: 41467_2024_45902_MOESM10_ESM.xlsx-Tab3_GSEA_GMT_Gene_Set-Unnamed_988
Genes (11): E2F2, RUVBL1, MRPS26, ZDHHC8, NOG, PEA15, HPSE2, KLHL17, PHB1, VWCE, MRPL22

Column: 41467_2024_45902_MOESM10_ESM.xlsx-Tab3_GSEA_GMT_Gene_Set-Unnamed_989
Genes (11): CCNJL, PHF23, SOX9, SAE1, KRT18, MMP20, CPED1, IL7, ANKRD13C, MRPS27, PSRC1

Column: 41467_2024_45902_MOESM10_ESM.xlsx-Tab3_GSEA_GMT_Gene_Set-Unnamed_990
Genes (11): CEP97, MRPS28, MAT2B, PDXK, PDX1, CCNG1, TMEM163, LRP10, PHF5A, METTL26, SAFB

Column: 41467_2024_45902_MOESM10_ESM.xlsx-Tab3_GSEA_GMT_Gene_Set-Unnamed_991
Genes (11): FOXA1, ZNF335, TSN, SCMH1, TENM2, CXADR, ADAMTS4, PIK3C3, TCEA3, MRPS31, ABCA5

Column: 41467_2024_45902_MOESM10_ESM.xlsx-Tab3_GSEA_GMT_Gene_Set-Unnamed_992
Genes (11): FLRT2, BPNT2, IRF2, ANKRD18A, EPHB3, SPDL1, MRPS34, CPN1, MEA1, SCNN1G, PIK3R4

Column: 41467_2024_45902_MOESM10_ESM.xlsx-Tab3_GSEA_GMT_Gene_Set-Unnamed_993
Genes (11): SDHC, EXOC7, ARHGEF39, CDC42EP3, MICALL2, IFI30, MRPS35, STC2, PLK1, DRD1, HEY1

Column: 41467_2024_45902_MOESM10_ESM.xlsx-Tab3_GSEA_GMT_Gene_Set-Unnamed_994
Genes (11): CHORDC1, AGAP1, PURB, PLK4, CHST7, OTUD6B, MRPS5, HNF1B, CLK4, SEC11C, SH3BGRL3

Column: 41467_2024_45902_MOESM10_ESM.xlsx-Tab3_GSEA_GMT_Gene_Set-Unnamed_995
Genes (11): MDK, ZCCHC12, MRPS6, TCEAL1, EXOC2, ZWILCH, SEH1L, CLCN5, PLRG1, ZNF561, LRRC8A

Column: 41467_2024_45902_MOESM10_ESM.xlsx-Tab3_GSEA_GMT_Gene_Set-Unnamed_996
Genes (11): MRPS7, LIN9, SELENOT, TET2, USP3, MTCL2, WRNIP1, WDFY1, PMF1, TMEM41B, SYTL2

Column: 41467_2024_45902_MOESM10_ESM.xlsx-Tab3_GSEA_GMT_Gene_Set-Unnamed_997
Genes (9): PMM2, USH1C, TRAPPC1, SEMA5B, CD24, GSX2, TLL2, H4C9, MRPS9

Column: 41467_2024_45902_MOESM10_ESM.xlsx-Tab3_GSEA_GMT_Gene_Set-Unnamed_998
Genes (11): FGF10, SENP3, FAM24B, MRTO4, FAM50B, FOXF2, RAC3, PMPCA, RGS4, ZMYM5, NUP88

Column: 41467_2024_45902_MOESM10_ESM.xlsx-Tab3_GSEA_GMT_Gene_Set-Unnamed_999
Genes (10): ADH6, SENP6, GAPVD1, UPB1, GBP5, MSRB1, PMPCB, LRRTM1, ECI2, U2AF1L4

Column: 41467_2024_45902_MOESM10_ESM.xlsx-Tab3_GSEA_GMT_Gene_Set-Unnamed_1000
Genes (11): PABIR2, ELF4, LYRM4, INHBB, AKAP19, MST1, GMPR, DMRT3, PMVK, SEPHS1, ZNF276

Column: 41467_2024_45902_MOESM10_ESM.xlsx-Tab3_GSEA_GMT_Gene_Set-Unnamed_1001
Genes (11): PNISR, TNFAIP3, SEC23B, SEPTIN10, OIP5, KIN, GPX4, RREB1, ADAMTS15, FZD2, MSTO1

Column: 41467_2024_45902_MOESM10_ESM.xlsx-Tab3_GSEA_GMT_Gene_Set-Unnamed_1002
Genes (10): KY, PNN, PSMB4, MIF, PTPRR, SERBP1, ZFYVE28, SIAH1, SSR1, MT2A

Column: 41467_2024_45902_MOESM10_ESM.xlsx-Tab3_GSEA_GMT_Gene_Set-Unnamed_1003
Genes (10): PTMA, TMEM26, PAGR1, PNO1, SLITRK3, MRPS34, MTBP, SERP1, RGMB, CA8

Column: 41467_2024_45902_MOESM10_ESM.xlsx-Tab3_GSEA_GMT_Gene_Set-Unnamed_1004
Genes (11): SLC35B3, ALDH3A2, MTG2, PRMT2IP, H3C6, PNPT1, SET, TTYH2, PHLDB1, ADAM11, CEBPD

Column: 41467_2024_45902_MOESM10_ESM.xlsx-Tab3_GSEA_GMT_Gene_Set-Unnamed_1005
Genes (11): POLA1, TRIM2, ONECUT2, AHR, SF3A1, RHOT2, CENPH, ACMSD, TFAP2A, MTOR, LGMN

Column: 41467_2024_45902_MOESM10_ESM.xlsx-Tab3_GSEA_GMT_Gene_Set-Unnamed_1006
Genes (11): GSTT2, MTPAP, POLA2, DIS3L, FBXL6, STMN2, LDHA, SFPQ, GFOD1, DMD, PITX3

Column: 41467_2024_45902_MOESM10_ESM.xlsx-Tab3_GSEA_GMT_Gene_Set-Unnamed_1007
Genes (10): RNF182, SFRP2, POLD1, GANC, MIB2, ALOX15, NR2F2, DRD5, SLC7A1, RPRML

Column: 41467_2024_45902_MOESM10_ESM.xlsx-Tab3_GSEA_GMT_Gene_Set-Unnamed_1008
Genes (10): CD83, GREB1, TGFB1I1, BMI1, SRSF1, PDE10A, FOXE1, POLD2, P4HA2, EFCAB11
